Paper: PMC6021253
Gene lists read by software from the paper's tables and supplementary files (Rummagene). Names were converted to human gene symbols, whatever the organism studied; row order is not kept.

Column: oncotarget-09-27656-s002.xlsx-Table_S4-Table_S4_List_of_negatively_correlated_pairs_of_227_genes_and_54_miRNAs_in_NMIBC
Caption: Finally, we obtained 227 genes that paired with 54 miRNAs in NMIBC (Figure 3, **Supplementary Table 4**)
Genes (49): CHN1 ADAMTS8 COL18A1 COL6A2 CPE CD8A CENPM BNC2 AXL CDKN1C CD14 AKAP12 ANTXR2 AOC3 COL21A1 CD1D CAV1 BHMT2 ATP1A2 CRTAP CACHD1 CALD1 ACTA2 AURKB COL3A1 COL6A1 ATP8B2 C1S CGNL1 CELSR3 CD37 CDH11 CREB5 BOC BIN1 CAV2 ASF1B COLEC12 AXIN2 ABCA8 ADAMTS1 CCL19 CRISPLD2 CLIC4 ACTN1 CDC20 CNN3 BCL2 CFI

Column: oncotarget-09-27656-s002.xlsx-Table_S4-Unnamed_2
Caption: Finally, we obtained 227 genes that paired with 54 miRNAs in NMIBC (Figure 3, **Supplementary Table 4**)
Genes (47): CYYR1 DKK3 CCN2 FGF9 NIBAN1 FBLN2 EPB41L3 DNASE1L3 EGR2 CSF1R F10 E2F2 DACH1 FBLN5 EDNRA FOS DENND2A DOCK11 FLNA GFPT2 DPYSL2 FILIP1L F3 ESR1 FGL2 CYTL1 CCN1 FZD10 FNBP1 FZD1 DSTN EOMES GATA5 DLG2 CYBRD1 EGR1 CYGB FAM110B DDR2 GAS1 EPB41L2 FAM20C GABARAPL1 CEP55 DTL FHL1 DACT1

Column: oncotarget-09-27656-s002.xlsx-Table_S4-Unnamed_4
Caption: Finally, we obtained 227 genes that paired with 54 miRNAs in NMIBC (Figure 3, **Supplementary Table 4**)
Genes (44): MGLL MAOB JUN KLF2 ITGA8 HOXA9 ITK JAZF1 KATNAL1 GLT8D2 TMT1A GNG7 LMO3 KLF9 GZMK ITPR1 MAFB LIFR ITGB2 MAP1B HHIP KRT7 KCNMB1 PLPPR4 GFPT2 KIAA0513 GJA1 HBB LTBP4 MFGE8 SHISAL1 GSN POGLUT3 GNA14 ITM2A HLA-DRB5 ADGRA2 IGFBP5 KLRB1 LAMC2 HCST GPR162 LMOD1 LITAF

Column: oncotarget-09-27656-s002.xlsx-Table_S4-Unnamed_6
Caption: Finally, we obtained 227 genes that paired with 54 miRNAs in NMIBC (Figure 3, **Supplementary Table 4**)
Genes (50): NAALAD2 RORB CAVIN1 PCOLCE2 MYH11 PLPP1 NFIL3 PDGFC P2RX1 NR2F1 POLQ NFIB PLSCR4 MXRA8 PRICKLE1 PROS1 RUNX3 PRDM8 RARRES2 PLA2G4A RAB23 ROR2 PALLD TYMS NFIX RNASE4 PDE5A NKG7 PAX8 MOXD1 MGP NPTN RNF150 PRNP PODN PAPPA PLPP3 RERG OTUD1 RASD1 MYLK PTGIS RECK RTN4 PDK4 PDGFD RUNX1T1 RHOB PRICKLE2 OLFML3

Column: oncotarget-09-27656-s002.xlsx-Table_S4-Unnamed_8
Caption: Finally, we obtained 227 genes that paired with 54 miRNAs in NMIBC (Figure 3, **Supplementary Table 4**)
Genes (39): SCARA5 TLR1 TSC22D3 VCAM1 VASN TCF4 TGFBR2 TNC ZEB2 SERPINF1 ZFP36L1 TGFBI SLC46A2 RUNX3 STAT4 UCHL1 TGM2 SERPING1 TSHZ3 TUBB2A VNN2 VEGFA SCRG1 TIMP2 SMOC2 SORCS2 TMEM119 STMN3 SORBS2 TCF21 TPM2 SYNPO2 TPM1 TGFB3 TAGLN SFRP1 ZBTB16 SNCA VIM

Column: oncotarget-09-27656.nxml--a_Normal_versus_NMIBC
Caption: between TFs and miRNA-interaction genes using the transcriptional regulatory element database (TRED). Twenty-two genes (ACTA**2**)  A lot of TFs interacted with target genes in this studyHIF1AUpJUNDownSP1MGPPRNPTPM2TYMSUCHL1VIM
Genes (43): FLNA HLA-DRB5 DACH1 SERPINF1 LMO3 RNF150 CRISPLD2 SERPING1 C1S NR2F1 CPE PLPPR4 FBLN2 COL6A1 LTBP4 SMOC2 GNA14 MGP SYNPO2 ANTXR2 CLIC4 ADAMTS8 GFPT2 FHL1 BIN1 RNASE4 ROR2 KLF9 FOS JUN NFIX PRNP COLEC12 CDH11 AOC3 MAOB TGFBR2 PDK4 FGL2 OLFML3 ZFP36L1 PDE5A NFIB

Column: oncotarget-09-27656.nxml--Unnamed_3
Genes (42): PLSCR4 VASN COL3A1 FILIP1L OTUD1 PROS1 FZD10 TSC22D3 NKG7 CFI SCRG1 TNC CYGB CD8A GABARAPL1 DOCK11 LMOD1 SORBS2 CCL19 RASD1 PRICKLE2 GATA5 PLPP3 RHOB HCST P2RX1 LIFR RORB SFRP1 ITGB2 SHISAL1 DACT1 FBLN5 DNASE1L3 ZEB2 FZD1 SCARA5 SLC46A2 RARRES2 CGNL1 PODN GSN

Column: oncotarget-09-27656.nxml--Unnamed_6
Genes (38): CALD1 TGFBR2 TGM2 NAALAD2 DLG2 RECK CSF1R ZEB2 DSTN KLF2 EPB41L2 BCL2 MXRA8 ATP1A2 COL21A1 MAFB MAP1B KLRB1 RERG NFIL3 CD1D TPM1 CDKN1C MFGE8 AXL FLNA ITPR1 VNN2 TUBB2A TLR1 VASN TSC22D3 GAS1 F10 RTN4 GNA14 NIBAN1 CRTAP

Column: oncotarget-09-27656.nxml--Unnamed_8
Genes (6): GPR162 AXIN2 GZMK RUNX1T1 ACTA2 CD37

Column: oncotarget-09-27656.nxml--Transcription_factor
Genes (38): ATF1 RARG BRCA1 SMAD3 JUN SP3 PPARG STAT3 SMAD1 WT1 TFAP2A AR ERG SP2 E2F1 RARA RARB PAX5 CEBPB RELB RELA CEBPA SP1 NFKB2 HIF1A EGR1 MYB NFIC E2F2 NFKB1 CREB1 ELK1 STAT1 ESR1 MYC ETS1 BRCA2 E2F4

Column: oncotarget-09-27656.nxml--Target_genes
Genes (9): COL6A1 CD14 COL3A1 C1S CCN2 ACTA2 CAV1 ESR1 BCL2

Column: oncotarget-09-27656.nxml--Expression_1
Genes (30): ETS1 ESR2 MYB NFIC CEBPA SP1 RELA EGR1 STAT3 FLI1 STAT1 CEBPD JUND ATF1 ARNT SP3 JUN ESR1 ETV4 E2F4 USF1 CREB1 HIF1A SMAD4 BCL6 ATF2 TFAP2A AR CEBPB TFAP2C

Column: oncotarget-09-27656.nxml--Transcription_factor_1
Genes (8): PPARG CREM ETS2 SP3 JUN REL RARA NFKB1

Column: oncotarget-09-27656.nxml--Target_genes_1
Genes (27): RARG E2F4 FOS ESR2 NFIC JUN RARA LEF1 STAT1 PGR MYC SP1 ATF2 BCL6 STAT3 SMAD4 RARB TFAP2A ETS2 AR CREB1 CREM ATF1 ESR1 MYB ERG USF2

Column: oncotarget-09-27656.nxml--Expression_3
Genes (9): ETV4 NFKB1 SMAD1 SPI1 SMAD3 EGR1 USF1 REL MYC

Column: oncotarget-09-27656.nxml--Transcription_factor_2
Genes (9): UCHL1 VIM JUN PRNP TYMS MGP TPM2 SP1 HIF1A
